Paper: PMC12819441 (part 4 of 9)
Gene lists read by software from the paper's tables and supplementary files (Rummagene). Names were converted to human gene symbols, whatever the organism studied; row order is not kept.

Column: 10238_2025_1985_MOESM1_ESM.xlsx-Table_S10-Unnamed_9
Genes (896): A1CF, AADAT, AAGAB, AASS, ABCA6, ABCD2, ABCF2, ABCG2, ABHD1, ABHD17B, ACAD10, ACAD11, ACBD3, ACSM2A, ACSM3, ACSS2, ACVR2A, ADAMTSL1, ADORA2B, AGAP1, AGMO, AHSP, ALDH16A1, AMN, ANKDD1A, ANKH, ANKRD18A, ANKRD22, ANKRD34B, ANKRD36C, ANO4, ANO8, ANXA13, AOC1, AP1B1, AP3M2, APBB1, AQP4, ARFGEF1, ARHGAP10, ARHGAP9, ARHGDIB, ARHGEF37, ARID5A, ARK2N, ARMH3, ARNT2, ARRDC2, ASAH2, ASAH2B, ASB10, ASB14, ASB6, ASIP, ASPH, ASPHD1, ASTL, ATAD3A, ATG9B, ATM, ATP10B, ATP2A1, ATP4A, ATP6V0D2, AZU1, B3GALT2, B3GALT4, BAALC, BABAM1, BACE1, BBS9, BCKDHB, BCL2, BDH2, BDKRB1, BFSP1, BICDL2, BLMH, BLTP3A, BLZF1, BNIP5, BOK, BORCS5, BRD1, BRMS1, C10orf67, C11orf21, C11orf65, C12orf71, C15orf40, C16orf96, C1QTNF9B, C1RL, C20orf96, C2CD4D, C2orf42, C2orf78, C4BPA, C6orf52, C9orf50, CABCOCO1, CACFD1, CACNG7, CADM1, CAMK1G, CASD1, CASP7, CASP9, CATSPER1, CATSPERB, CBR4, CCDC110, CCDC136, CCDC158, CCDC181, CCDC198, CCL1, CCL13, CCN4, CD19, CD2AP, CDC73, CDCA7L, CDH23, CDH7, CELA2B, CENPE, CENPW, CEP350, CEP85, CEP97, CERKL, CERS1, CFAP210, CFAP46, CFAP95, CGNL1, CHCHD5, CHD2, CHD7, CHIA, CHPF2, CHST11, CIMAP2, CIMIP6, CKAP4, CKMT2, CLASRP, CLCA4, CLCNKB, CLDND1, CLMN, CLSTN1, CMKLR1, CNIH2, CNTN3, CNTNAP3, COL10A1, COL12A1, COLEC10, COMMD4, CORO2A, COTL1, COX6A1, CPD, CPEB2, CPXM1, CPZ, CRACD, CREBL2, CRIPTO, CRK, CRLF1, CRLS1, CSMD1, CSNK2A3, CSPP1, CSRP2, CST9L, CSTPP1, CTR9, CYGB, CYP2B6, CYP7A1, DAXX, DBT, DCAF1, DCAF15, DCLK3, DCTD, DCUN1D3, DDC, DDX43, DDX56, DEFB132, DENND4A, DEPDC5, DGAT2, DGCR6L, DHH, DHX15, DIPK2A, DMXL1, DNAI7, DNAJC10, DNAJC13, DNAJC16, DNAJC3, DNAL1, DNLZ, DNTTIP2, DOCK3, DOCK6, DRD5, DRG1, DUSP10, DUSP11, DUSP16, DUSP2, DYNLL1, DYNLRB1, EBI3, EDRF1, EEPD1, EFCAB11, EFCAB5, EFCAB6, EGLN1, EIF2AK2, EIF2B4, EIF4A1, EIF4ENIF1, ELFN1, EMILIN2, EMP1, EMSY, ENGASE, ENPP4, ENPP5, EPAS1, ERI2, ERO1B, ETV3, EXOC3L2, EXTL1, FAH, FAHD2A, FAM120B, FAM131C, FAM168A, FAM20C, FAM53B, FAP, FAR1, FARS2, FAXDC2, FBLIM1, FBN2, FBXL13, FBXO22, FCER1A, FERMT2, FGD3, FGF4, FGF9, FGFR1OP2, FHOD3, FIGNL1, FLT4, FNDC4, FOXE1, FRMD4B, FRY, FSAF1, FXR2, FYB1, FYN, GAL3ST3, GALNT18, GALNT4, GALNT5, GAS2L3, GATC, GCA, GCKR, GCOM1, GDF1, GEMIN5, GFER, GGH, GGN, GGT7, GJA9, GLCE, GLI1, GLP2R, GMDS, GMIP, GNG7, GNPAT, GOLIM4, GOSR1, GPAT2, GPATCH11, GPATCH8, GPR107, GPR137B, GPR139, GPR142, GPR55, GPR65, GPR78, GPRC5D, GRHPR, GRK1, GSS, GTF3C2, GUCY1B1, HAUS1, HDAC2, HDDC2, HDGF, HEATR5B, HESX1, HGFAC, HIVEP2, HLA-DPB1, HMGCS2, HMX1, HNF1B, HNF4A, HOXB2, HOXB7, HOXB9, HPS4, HRK, HS2ST1, HS6ST3, HSBP1, HSPH1, HTR6, IFFO2, IFI44, IFITM5, IFT172, IFT57, IFT80, IGDCC3, IGFBP3, IGSF8, IGSF9, IKZF1, IL17RA, IL17RD, IL1R2, IL1RAP, IL20RB, IL2RA, IL5, IMP3, INHBE, INO80E, INSYN2A, IQCH, IRAG1, ITCH, ITGB3, ITPRID2, JADE2, KANK3, KCNH8, KCNIP2, KCNK10, KCNMA1, KCTD13, KDM6B, KDSR, KHDC3L, KIF18A, KIF21A, KIF5A, KLC2, KLHL23, KLHL38, KMT2E, KRT85, KRTAP4-7, KRTAP4-8, KRTCAP3, LACTB, LARP1, LARP7, LDHB, LGALS2, LIN7C, LIPF, LIPN, LMBR1L, LMBRD1, LMO7, LPAR2, LPIN3, LRRC17, LRRC38, LRRC39, LRRC4, LRRC4B, LRRC74A, LST1, LTA4H, LYPD1, LYPLAL1, LYVE1, LZTS1, MAD2L1BP, MALT1, MAML3, MAN1A2, MAN2A2, MAN2C1, MAP1LC3A, MAP2K4, MAP2K5, MAP3K9, MAPKAPK3, MATK, MAVS, MBD5, MECOM, MED13L, MED21, MEPE, METTL15, METTL25B, MFAP3L, MFSD12, MGRN1, MLLT3, MPDU1, MPV17, MRAS, MRPL22, MRPL24, MRPL37, MRPS25, MS4A15, MSH4, MTMR12, MTRES1, MTSS2, MUC22, MUC3A, MVB12A, MYB, MYCBP, MYMK, MYO16, MYO1C, MYO1E, MYOG, MYZAP, NCAPH, NCKAP5, NCOA6, NCOR1, NCR1, NDUFS4, NDUFV3, NEBL, NEDD4L, NEDD9, NEIL1, NFAT5, NHERF2, NINJ2, NIPSNAP3A, NKD1, NKX2-5, NLK, NLRP1, NLRP10, NLRP13, NLRP7, NME9, NOB1, NOBOX, NOL10, NOL7, NOX3, NOXO1, NPAT, NPHP3, NPM3, NPW, NQO1, NR1H4, NR1I2, NR2C2, NRBP1, NRF1, NRG4, NRXN3, NSRP1, NT5C3A, NTMT1, NTN1, NUDT19, NUDT3, NUMBL, NUP214, NUTM2F, OGA, OGFR, OOEP, OR10X1, OR52D1, OR52H1, OR5P3, OR6P1, ORAI2, ORC4, OTUD3, OVCH1, OVOL1, OVOL2, P2RX5, P2RY6, PACS1, PACSIN1, PAFAH2, PALMD, PAN2, PAQR5, PARD6B, PARD6G, PBX4, PBXIP1, PCDH20, PCSK4, PCYOX1, PDE1A, PDE6C, PDE9A, PDZRN3, PDZRN4, PEMT, PEX1, PFDN2, PFDN6, PGPEP1, PHF2, PHIP, PHOSPHO2, PI16, PI4KA, PIGL, PIGP, PIGU, PIH1D1, PIK3C2B, PIPOX, PISD, PITX2, PKD2, PKD2L1, PLA2G5, PLAT, PLCB2, PMVK, PNISR, PNMA1, POC1B-GALNT4, PODN, POGLUT3, POLR2E, POLR2M, POLR3B, POM121L12, POP1, POP5, POU2F3, PPM1G, PPM1K, PPP1R14D, PPP2R2C, PPP2R3A, PPP4R4, PRC1, PRCD, PRL, PRNP, PRR14L, PRR30, PRSS37, PSAT1, PSEN2, PSKH2, PSMB8, PTGR3, PTPN9, PTPRU, PUS10, QPCTL, R3HDML, RAB18, RAB1B, RAB28, RAB38, RABEP2, RAD50, RAD54L2, RAI1, RANBP9, RAP1GDS1, RASGRP3, RBFA, RBM11, RBM46, RBP5, REEP6, RELCH, RELT, RFLNB, RFPL1, RFX1, RFX3, RGL2, RHBDF1, RHBDL2, RHOC, RIC3, RNF141, RNF185, RNF2, RP9, RPL28, RPL39L, RPRM, RPS10-NUDT3, RPS27L, RPS28, RRAGC, RSPO3, RSU1, SAMD13, SASS6, SAT2, SBK1, SBSN, SCARA3, SCIMP, SEC24B, SEC31A, SENP3, SEPTIN10, SERAC1, SERBP1, SERPINA10, SF3B2, SF3B3, SFI1, SFMBT1, SGCE, SH3BGRL3, SHBG, SIGLEC7, SIN3A, SIPA1L1, SKOR1, SLC17A1, SLC17A3, SLC17A4, SLC22A11, SLC22A12, SLC24A1, SLC25A16, SLC25A48, SLC26A4, SLC27A6, SLC2A9, SLC38A1, SLC38A2, SLC38A4, SLC41A2, SLC43A3, SLC47A1, SLC4A1, SLC61A1, SLC6A4, SLC71A1, SLC7A1, SLC8A1, SLC9A3, SLC9B2, SLIT2, SMARCD3, SMC4, SMCHD1, SNAP29, SNRPG, SNTN, SNUPN, SNX17, SNX19, SOD3, SOWAHC, SOX15, SPATA16, SPMIP9, SPNS2, SPOP, SPP1, SPRTN, SPTAN1, SRPK2, SRSF9, SSH2, ST3GAL5, ST6GALNAC2, STARD7, STRN, STUM, STX7, STXBP1, SUB1, SYDE2, SYNGR3, SYT16, TAAR5, TAC1, TACC1, TAF1B, TAGLN2, TAOK2, TAP1, TAPBP, TBATA, TBC1D22B, TBC1D32, TBC1D7, TBCE, TBX2, TCAIM, TCF12, TCF23, TCIM, TCL1B, TCP11L2, TDRD12, TEAD3, TEKT1, TET1, TEX55, TGM3, THG1L, THOC3, THUMPD1, TIA1, TIAM1, TIMCC, TIMP4, TKT, TM2D1, TM4SF4, TMA16, TMEM106B, TMEM119, TMEM127, TMEM147, TMEM171, TMEM217, TMEM219, TMEM222, TMEM240, TMEM255B, TMEM59L, TMEM87B, TMIGD1, TMX4, TNFRSF11B, TNFRSF21, TNFSF11, TNFSF12, TNFSF12-TNFSF13, TNIK, TNS1, TOPAZ1, TP53INP2, TPD52L1, TPRKB, TRIM59, TRIP4, TRMT13, TRMT1L, TSNAX, TSPAN32, TSPYL4, TTC19, TTC4, TTC5, TTN, TTPA, TUBA1B, TULP1, TWIST2, TXK, TXNL4A, UBALD1, UBE2Q2, UBE2S, UBR3, UBTD1, UBTF, UBXN11, UGGT2, UGT2A1, UGT2A2, UNC45A, UNC45B, UQCC2, UQCRFS1, USHBP1, USP24, USP34, USP50, USP6, UTS2, VAC14, VCAN, VDAC2, VIT, VSIR, WDR1, WDR4, WDR46, WIPF3, WNK2, WNT11, WNT3A, WNT5A, WNT9A, WRN, WWC1, WWP2, YTHDC1, YTHDF3, YWHAH, ZBTB22, ZC3H4, ZCCHC9, ZCWPW2, ZDHHC17, ZDHHC19, ZFHX3, ZFP36L2, ZFYVE19, ZGRF1, ZHX3, ZMAT3, ZNF133, ZNF169, ZNF282, ZNF285, ZNF296, ZNF324, ZNF324B, ZNF398, ZNF425, ZNF429, ZNF431, ZNF432, ZNF439, ZNF441, ZNF446, ZNF493, ZNF497, ZNF513, ZNF518B, ZNF536, ZNF540, ZNF571, ZNF594, ZNF598, ZNF644, ZNF649, ZNF670, ZNF677, ZNF678, ZNF708, ZNF729, ZNF738, ZNF786, ZNF841, ZNF90, ZNF98, ZSWIM7

Column: 10238_2025_1985_MOESM1_ESM.xlsx-Table_S19-Table_S19_The_summary_data_of_SMR_analyses_of_arthritis_and_UWP_using_GTEx_v8_data_information; 10238_2025_1985_MOESM1_ESM.xlsx-Table_S19-Unnamed_2
Genes (22): BEGAIN, BLTP3A, C1QTNF4, CCNT2, GMPPB, HSD17B12, INKA1, KAT8, MST1R, MTCH2, NDUFS3, NPC1, NPIPB7, NPIPB9, NUPR1, RBM6, RFT1, RMC1, RNF123, SULT1A1, SULT1A2, TACC3

Column: 10238_2025_1985_MOESM1_ESM.xlsx-Table_S20-Table_S20_The_summary_data_of_SMR_analyses_of_arthritis_and_ALM_using_GTEx_v8_data_information
Genes (91): AKR1C2, AMH, AS3MT, ATP6V1E2, BLTP3A, CBLN3, CCHCR1, CDC16, CDC26, CENPX, CEP192, CHAF1A, CIAO3, CPNE1, CRELD1, DBF4B, DLG5, DNA2, DSCC1, EIF2B2, FARP2, FIGNL1, FTSJ3, G6PC2, GMPPB, HLA-C, HLA-DOB, HLA-DQA2, HLA-DQB1, HLA-DQB2, HLA-DRB5, INPP5E, KNOP1, KRI1, LBHD1, LBX2, LRMDA, LRRC61, LSM7, LY6G5B, MAN2C1, MASTL, MED28, METTL26, MGRN1, MICA, MICB, MRPL21, MRPL23, MRPL43, MXD3, MYLK4, NT5C3B, NUPR2, PCGF3, PIGP, PM20D1, PSORS1C2, PSPH, RAB40C, RBL2, RFT1, RHBDL1, RPS26, SEPTIN2, SF3A3, SFMBT1, SLC26A1, SLC28A2, SLC5A11, SLC68A1, SMIM19, SNUPN, SPC25, TBX6, TCTN2, THOC5, TSPAN10, UTP11, VARS2, WDR90, WFIKKN1, XRRA1, YEATS4, YPEL3, ZNF25, ZNF266, ZNF304, ZNF500, ZNF575, ZNF749

Column: 10238_2025_1985_MOESM1_ESM.xlsx-Table_S20-Unnamed_2
Genes (88): AKR1C2, AMH, AS3MT, ATP6V1E2, BLTP3A, CBLN3, CCHCR1, CDC16, CDC26, CEP192, CHAF1A, CIAO3, CPNE1, CRELD1, DBF4B, DLG5, DNA2, DSCC1, EIF2B2, FARP2, FIGNL1, FTSJ3, G6PC2, GMPPB, HLA-C, HLA-DOB, HLA-DQA2, HLA-DQB1, HLA-DQB2, HLA-DRB5, INPP5E, KNOP1, KRI1, LBX2, LRMDA, LRRC61, LSM7, LY6G5B, MAN2C1, MASTL, MED28, METTL26, MGRN1, MICA, MICB, MRPL21, MRPL23, MRPL43, MXD3, MYLK4, NT5C3B, NUPR2, PCGF3, PIGP, PM20D1, PSORS1C2, PSPH, RAB40C, RBL2, RFT1, RHBDL1, RPS26, SF3A3, SFMBT1, SLC26A1, SLC28A2, SLC5A11, SLC68A1, SMIM19, SNUPN, SPC25, TBX6, TCTN2, THOC5, TSPAN10, UTP11, VARS2, WDR90, WFIKKN1, XRRA1, YEATS4, YPEL3, ZNF25, ZNF266, ZNF304, ZNF500, ZNF575, ZNF749

Column: 10238_2025_1985_MOESM1_ESM.xlsx-Table_S21-Table_S21_The_summary_data_of_SMR_analyses_of_arthritis_and_HGSL_using_GTEx_v8_data_information; 10238_2025_1985_MOESM1_ESM.xlsx-Table_S21-Unnamed_2
Genes (25): ACSL6, ACSS2, ARPC5L, AS3MT, BAG6, BORCS7, C1QTNF4, DBF4B, FAM180B, GJC1, HLA-C, HLA-DQA2, HOXB2, HOXB3, LRPPRC, LY6G5C, MAP1LC3A, MEIOC, P4HA2, RAB29, RFT1, SLC39A13, SLC41A1, TBX6, YPEL3

Column: 10238_2025_1985_MOESM1_ESM.xlsx-Table_S22-Table_S22_The_summary_data_of_SMR_analyses_of_arthritis_and_HGSR_using_GTEx_v8_data_information
Genes (327): AAK1, AARS1, ABCB9, ABO, ABT1, ACP2, ACTN3, ADAM10, ADORA2B, ALKBH3, ALPK3, AMT, ANAPC4, ANAPC7, ANGPTL2, ANKK1, ANKRD54, AP3M1, APOM, ARHGAP1, ARHGEF7, ARL17A, ARL17B, ARL8A, ARPC3, AS3MT, ASB16, ATF6B, ATP5MC1, ATP6V1E2, ATP8B3, BAG5, BAK1, BCL7A, BLTP3A, BOLA2, BRD3OS, BTN2A2, BTN3A2, C15orf61, C17orf114, C1QTNF4, C3orf38, CADM2, CARF, CBX1, CCDC171, CCDC92, CD151, CDC25A, CDC26, CDC42SE1, CDK10, CDK11B, CDK5RAP3, CENPV, CEP192, CERT1, CGGBP1, CHRNB1, CLDN23, CLDN7, CLEC18A, CLOCK, CNOT6L, COA8, COG4, COX7A2L, CPD, CPNE3, CREB3, CRIPT, CRLF1, CSE1L, CSNK1G2, CSNK2B, CTDNEP1, CTSS, CTSW, DCAKD, DDX42, DLG1, DLG4, DLST, DMXL2, DPYSL4, DPYSL5, DUSP13B, DUSP29, DYNC1I2, EDEM3, EEF1AKMT2, EFEMP2, EIF2B1, EIF3C, EIF3CL, ELP5, ENTPD6, ERAP1, EXOSC6, FAM114A2, FANCA, FBF1, FEZ2, FGF11, FIBP, FKBP15, FNBP4, FTO, FTSJ3, GALC, GBA2, GCAT, GFPT1, GMPPB, GOLGA6L4, GPANK1, GRID1, GSTM1, GSTM2, GSTM4, GTF2IRD2, H2BC5, H4C8, HAAO, HLA-A, HLA-C, HLA-DQA1, HLA-DQA2, HLA-DQB1, HLA-DQB2, HLA-DRB1, HLA-DRB5, HMBS, HMGCR, HMGN4, HPD, HSD17B12, HSD3B7, ICA1L, IFT81, IHO1, ILRUN, INKA1, INO80E, INVS, IP6K2, IQCN, IST1, ITPKA, KANSL1, KAT8, KHK, KLC2, KNOP1, LAT, LEMD2, LIME1, LMOD1, LOC124902694, LONRF2, LOXL4, LRRC37A, LRSAM1, LY6G5B, LY6G5C, LYSMD1, LYSMD2, MAP2K5, MAP3K3, MAPK3, MAPKAPK3, MAPRE3, MECR, MED19, MEI1, METAP1D, MFHAS1, MICA, MICB, MPV17L2, MRE11, MRPL38, MRPS9, MST1, MST1R, MTCH2, MTIF3, MTMR9, NCKIPSD, NDUFAF1, NELFE, NFATC1, NMT1, NOB1, NPC1, NPIPB12, NPIPB13, NPTX1, NSF, NUDCD3, NUDT2, NUP160, NUSAP1, PABPC4, PATJ, PCCB, PCDH17, PDE4C, PEPD, PGPEP1, PIAS1, PLCL1, PMM1, POC5, POLR2L, POMC, PPP1R14B, PPP1R3A, PPP2R2C, PREX1, PRMT6, PRPF4, PRRC2A, RAB5B, RAD9B, RBM6, RETREG3, RGL2, RGPD8, RIT1, RMC1, RNF26, RNF5, RPL12, RPS10, RPS26, RPTOR, RTN4, SAT2, SDCCAG8, SEC16B, SEC22A, SEMA6C, SF3B2, SGF29, SKIC2, SKOR1, SLC25A26, SLC25A37, SLC26A6, SLC2A4, SLC2A8, SLC35E2B, SLC38A11, SLC39A13, SLC5A11, SLC66A3, SMARCD2, SNRNP35, SNRPC, SNX19, SNX32, SPDYE5, SPOCK1, SRR, STK33, STX4, SULT1A1, SULT1A2, SURF1, SVBP, SYN2, TBX6, TCAIM, TCEA3, TEN1, THAP3, THBS3, TIMM10, TLCD3B, TM4SF19, TMA7, TMEM102, TMEM126A, TMEM165, TMEM18, TMEM225B, TMEM60, TMEM8B, TMOD2, TP53I13, TRIM66, TRIOBP, TRIP12, TRMT61A, TRPT1, TTC12, TTC19, TUBG2, TUFM, UBE2E3, UBE2Z, VDAC2, VKORC1, VPS11, VPS29, WDR31, WDR6, WWP1, XRCC3, YIF1A, YPEL3, ZBTB1, ZBTB25, ZCCHC4, ZDHHC19, ZDHHC5, ZNF197, ZNF232, ZNF322, ZNF500, ZNF502, ZSCAN23, ZSCAN26, ZSCAN31, ZSWIM7

Column: 10238_2025_1985_MOESM1_ESM.xlsx-Table_S22-Unnamed_2
Genes (321): AAK1, AARS1, ABCB9, ABO, ABT1, ACP2, ACTN3, ADAM10, ADORA2B, ALKBH3, ALPK3, AMT, ANAPC4, ANAPC7, ANGPTL2, ANKK1, ANKRD54, AP3M1, APOM, ARHGAP1, ARHGEF7, ARL17A, ARL17B, ARL8A, ARPC3, AS3MT, ASB16, ATF6B, ATP5MC1, ATP6V1E2, ATP8B3, BAG5, BAK1, BCL7A, BLTP3A, BOLA2, BRD3OS, BTN2A2, BTN3A2, C15orf61, C1QTNF4, C3orf38, CADM2, CARF, CBX1, CCDC171, CCDC92, CD151, CDC25A, CDC26, CDC42SE1, CDK10, CDK11B, CDK5RAP3, CENPV, CEP192, CERT1, CGGBP1, CHRNB1, CLDN23, CLDN7, CLEC18A, CLOCK, CNOT6L, COA8, COG4, COX7A2L, CPD, CPNE3, CREB3, CRIPT, CRLF1, CSE1L, CSNK1G2, CSNK2B, CTDNEP1, CTSS, CTSW, DCAKD, DDX42, DLG1, DLG4, DLST, DMXL2, DPYSL4, DPYSL5, DUSP29, DYNC1I2, EDEM3, EEF1AKMT2, EFEMP2, EIF2B1, EIF3C, EIF3CL, ELP5, ENTPD6, ERAP1, EXOSC6, FAM114A2, FANCA, FBF1, FEZ2, FGF11, FIBP, FKBP15, FNBP4, FTO, FTSJ3, GALC, GBA2, GCAT, GFPT1, GMPPB, GOLGA6L4, GPANK1, GRID1, GSTM1, GSTM2, GSTM4, GTF2IRD2, H2BC5, H4C8, HAAO, HFE, HLA-A, HLA-C, HLA-DQA1, HLA-DQA2, HLA-DQB1, HLA-DQB2, HLA-DRB1, HLA-DRB5, HMBS, HMGCR, HMGN4, HPD, HSD17B12, HSD3B7, ICA1L, IFT81, IHO1, ILRUN, INKA1, INO80E, INVS, IP6K2, IQCN, IST1, ITPKA, KANSL1, KAT8, KHK, KLC2, KNOP1, LAT, LEMD2, LIME1, LMOD1, LONRF2, LOXL4, LRRC37A, LRSAM1, LY6G5B, LY6G5C, LYSMD1, LYSMD2, MAP2K5, MAP3K3, MAPK3, MAPKAPK3, MAPRE3, MECR, MED19, MEI1, METAP1D, MFHAS1, MICA, MICB, MPV17L2, MRE11, MRPL38, MRPS9, MST1, MST1R, MTCH2, MTIF3, MTMR9, NCKIPSD, NDUFAF1, NELFE, NFATC1, NMT1, NOB1, NPC1, NPTX1, NSF, NUDCD3, NUDT2, NUP160, NUSAP1, PABPC4, PATJ, PCCB, PCDH17, PDE4C, PEPD, PGPEP1, PIAS1, PLCL1, PMM1, POC5, POLR2L, POMC, PPP1R14B, PPP1R3A, PPP2R2C, PREX1, PRMT6, PRPF4, PRRC2A, RAB5B, RAD9B, RBM6, RETREG3, RGL2, RGPD8, RIT1, RMC1, RNF26, RNF5, RPL12, RPS10, RPS26, RPTOR, RTN4, SAT2, SDCCAG8, SEC16B, SEC22A, SEMA6C, SF3B2, SGF29, SKIC2, SKOR1, SLC25A26, SLC25A37, SLC26A6, SLC2A4, SLC2A8, SLC35E2B, SLC38A11, SLC39A13, SLC5A11, SLC66A3, SMARCD2, SNRNP35, SNRPC, SNX19, SNX32, SPOCK1, SRR, STK33, STX4, SULT1A1, SULT1A2, SURF1, SVBP, SYN2, TBX6, TCAIM, TCEA3, TEN1, THAP3, THBS3, TIMM10, TLCD3B, TM4SF19, TMA7, TMEM102, TMEM126A, TMEM165, TMEM18, TMEM225B, TMEM60, TMEM8B, TMOD2, TP53I13, TRIM66, TRIOBP, TRIP12, TRMT61A, TRPT1, TTC12, TTC19, TUBG2, TUFM, UBE2E3, UBE2Z, VDAC2, VKORC1, VPS11, VPS29, WDR31, WDR6, WWP1, XRCC3, YIF1A, YPEL3, ZBTB1, ZBTB25, ZCCHC4, ZDHHC19, ZDHHC5, ZNF197, ZNF232, ZNF322, ZNF500, ZNF502, ZSCAN23, ZSCAN31, ZSWIM7

Column: 10238_2025_1985_MOESM1_ESM.xlsx-Table_S23-Table_S23_The_summary_data_of_SMR_analyses_of_arthritis_and_LFPL_using_GTEx_v8_data_information
Genes (117): ABHD12, ACSS1, AFF3, AMT, ANAPC4, ARL14EP, BAG6, BLTP3A, BOLA2, BPTF, BTN3A1, BTN3A2, C15orf61, C1QTNF4, CATSPERZ, CCDC171, CCDC71, CDC26, CDK5RAP3, CEP192, CHST10, CLEC18A, CNOT6L, CPNE3, CRIM1, CRIPT, CRLF1, CSH2, DCAKD, DDX42, DPYSL4, DPYSL5, DSCC1, DYNC1I2, EFCAB5, EFEMP2, ENO3, ENTPD6, EXOSC6, FBLN7, FEZ2, FTSJ3, GMEB2, GMPPB, GOLGA6L4, HELLS, HIVEP3, HLA-DQA2, HLA-DRB5, HLA-F, HMBS, HSD17B12, ILRUN, INKA1, INO80E, IQCN, JAKMIP3, KAT8, KLHL26, L1TD1, LOC124902694, MADD, MICB, MLST8, MST1R, MTCH2, NCKIPSD, NDUFAF1, NDUFS3, NINL, NPC1, NPIPB7, NPIPB9, NUP88, NUPR1, NUSAP1, PACRG, PEPD, POC5, POLK, PPARG, PRDX5, PRSS36, RABEP1, RANBP17, RBM6, REV3L, RFWD3, RMC1, RMDN1, RNF123, SCG3, SEMA6C, SEPTIN12, SIRT6, SKIC2, SLC25A12, SLC35E2B, SMIM22, SNX32, STK24, STK33, STMN3, SULT1A1, SULT1A2, TIPIN, TPTE2, TRIM47, TSKU, TTC12, VPS11, WDR6, YPEL3, ZBTB25, ZNF322, ZSCAN23, ZSCAN26

Column: 10238_2025_1985_MOESM1_ESM.xlsx-Table_S23-Unnamed_2
Genes (116): ABHD12, ACSS1, AFF3, AMT, ANAPC4, ARL14EP, BAG6, BLTP3A, BOLA2, BPTF, BTN3A1, BTN3A2, C15orf61, C1QTNF4, CATSPERZ, CCDC171, CCDC71, CDC26, CDK5RAP3, CEP192, CHST10, CLEC18A, CNOT6L, CPNE3, CRIM1, CRIPT, CRLF1, CSH2, DCAKD, DDX42, DPYSL4, DPYSL5, DSCC1, DYNC1I2, EFCAB5, EFEMP2, ENO3, ENTPD6, EXOSC6, FBLN7, FEZ2, FTSJ3, GMEB2, GMPPB, GOLGA6L4, HELLS, HIVEP3, HLA-DQA2, HLA-DRB5, HLA-F, HMBS, HSD17B12, ILRUN, INKA1, INO80E, IQCN, JAKMIP3, KAT8, KLHL26, L1TD1, MADD, MICB, MLST8, MST1R, MTCH2, NCKIPSD, NDUFAF1, NDUFS3, NINL, NPC1, NPIPB7, NPIPB9, NUP88, NUPR1, NUSAP1, PACRG, PEPD, PMS2, POC5, POLK, PPARG, PRDX5, PRSS36, RABEP1, RANBP17, RBM6, REV3L, RFWD3, RMC1, RMDN1, RNF123, SCG3, SEMA6C, SEPTIN12, SIRT6, SKIC2, SLC25A12, SLC35E2B, SMIM22, SNX32, STK24, STK33, STMN3, SULT1A1, SULT1A2, TIPIN, TPTE2, TRIM47, TSKU, TTC12, VPS11, WDR6, YPEL3, ZBTB25, ZNF322, ZSCAN23

Column: 10238_2025_1985_MOESM1_ESM.xlsx-Table_S24-Table_S24_The_summary_data_of_SMR_analyses_of_arthritis_and_LFPR_using_GTEx_v8_data_information
Genes (159): AARS1, ABHD12, ADAMTS14, AFF3, AMT, ANKDD1B, ARL14EP, BAG6, BCL2L13, BLTP3A, BPTF, BTN3A2, C1QTNF4, CATSPERZ, CCDC171, CCDC71, CCZ1, CCZ1B, CDC26, CDK5RAP3, CEP192, CERS2, CFAP251, CHST10, CLEC18A, CNOT6L, CORO6, CRIM1, CRIPT, CRLF1, CRTC1, CSH2, CTSK, CTSS, CYP21A2, CYP2D6, DCAKD, DDX42, DPYSL4, ECM1, EDEM3, EFCAB5, EFEMP2, ENO3, ENTPD6, EXOSC6, FAM180B, FAM228B, FARP1, FEZ2, FTSJ3, GMPPB, GOLGA6L4, GOSR1, HELLS, HGFAC, HLA-C, HLA-DPA1, HLA-DQA2, HLA-DQB1, HLA-DQB2, HLA-DRB1, HLA-DRB5, HLA-F, HMBS, HSD17B12, HYAL3, INKA1, INO80E, IP6K2, IQCN, ITIH4, KAT8, KCNRG, KLHL26, L1TD1, LOC124902694, LY6G5C, LYSMD1, MAP2K2, MC4R, MICB, MINK1, MLST8, MMP24OS, MST1, MST1R, MTFR1L, MTHFR, MYO6, NCKIPSD, NDUFAF1, NINL, NMT1, NPC1, NPIPB7, NPIPB9, NSRP1, NUP88, NUPR1, NUSAP1, ONECUT1, PGPEP1, POC5, PPARG, PPM1M, PRDM4, PRPH2, PRSS36, PSMC3, PYGB, RABEP1, RBM6, REV3L, RFWD3, RMC1, RMDN1, RNF123, RPRD2, SCG3, SELENON, SEMA6C, SENP6, SEPTIN12, SF3B3, SH2B1, SKIC2, SLC12A2, SLC26A1, SLC35E2B, SLC39A13, SMIM22, SNF8, SNUPN, SNX19, SNX32, STK24, STK33, STX4, SULT1A1, TIPIN, TM6SF2, TNFRSF14, TRIM13, TRIM47, TRIM65, TSKU, TSPAN10, TTC12, TTC34, UNC79, VPS11, WBP2NL, WDR6, WHR1, YPEL3, ZNF322, ZSCAN23, ZSCAN26

Column: 10238_2025_1985_MOESM1_ESM.xlsx-Table_S24-Unnamed_2
Genes (158): AARS1, ABHD12, ADAMTS14, AFF3, AMT, ANKDD1B, ARL14EP, BAG6, BCL2L13, BLTP3A, BPTF, BTN3A2, C1QTNF4, CATSPERZ, CCDC171, CCDC71, CCZ1, CCZ1B, CDC26, CDK5RAP3, CEP192, CERS2, CFAP251, CHST10, CLEC18A, CNOT6L, CORO6, CRIM1, CRIPT, CRLF1, CRTC1, CSH2, CTSK, CTSS, CYP21A2, CYP2D6, DCAKD, DDX42, DPYSL4, ECM1, EDEM3, EFCAB5, EFEMP2, ENO3, ENTPD6, EXOSC6, FAM180B, FAM228B, FARP1, FEZ2, FTSJ3, GMPPB, GOLGA6L4, GOSR1, HELLS, HGFAC, HLA-C, HLA-DPA1, HLA-DQA2, HLA-DQB1, HLA-DQB2, HLA-DRB1, HLA-DRB5, HLA-F, HMBS, HSD17B12, HYAL3, INKA1, INO80E, IP6K2, IQCN, ITIH4, KAT8, KCNRG, KLHL26, L1TD1, LY6G5C, LYSMD1, MAP2K2, MC4R, MICB, MINK1, MLST8, MMP24OS, MST1, MST1R, MTFR1L, MTHFR, MYO6, NCKIPSD, NDUFAF1, NINL, NMT1, NPC1, NPIPB7, NPIPB9, NSRP1, NUP88, NUPR1, NUSAP1, ONECUT1, PGPEP1, PMS2, POC5, PPARG, PPM1M, PRDM4, PRPH2, PRSS36, PSMC3, PYGB, RABEP1, RBM6, REV3L, RFWD3, RMC1, RMDN1, RNF123, RPRD2, SCG3, SELENON, SEMA6C, SENP6, SEPTIN12, SF3B3, SH2B1, SKIC2, SLC12A2, SLC26A1, SLC35E2B, SLC39A13, SMIM22, SNF8, SNUPN, SNX19, SNX32, STK24, STK33, STX4, SULT1A1, TIPIN, TM6SF2, TNFRSF14, TRIM13, TRIM47, TRIM65, TSKU, TSPAN10, TTC12, TTC34, UNC79, VPS11, WBP2NL, WDR6, WHR1, YPEL3, ZNF322, ZSCAN23

Column: 10238_2025_1985_MOESM1_ESM.xlsx-Table_S25-Table_S25_The_summary_data_of_SMR_analyses_of_arthritis_and_AFPL_using_GTEx_v8_data_information
Genes (178): AARS1, ABHD12, ACP2, ACSS1, ADAMTS14, AFF3, AMT, ANKDD1B, ARL14EP, ARL17A, ARL17B, ARL3, AS3MT, ATP5MC1, BAG6, BLTP3A, BPTF, BTBD2, BTN3A2, C1QTNF4, CATSPERZ, CCDC171, CCDC71, CDC26, CDIPT, CDK3, CDK5RAP3, CENPV, CEP192, CERS2, CFAP251, CHRNB1, CHST10, CLEC18A, CNOT6L, COLQ, CORO6, CRIM1, CRIPT, CRLF1, CRTC1, CSH2, CTBP2, CTSF, CTSK, CTSS, CYP2D6, DCAKD, DDX42, DHODH, DPYSL4, DPYSL5, DYNC1I2, EAF1, ECM1, EDEM3, EFCAB5, EFEMP2, EFNA1, ENO3, ENTPD6, EXOSC6, FAM180B, FARP1, FBF1, FEZ2, FREM1, FTSJ3, FZR1, GDPD3, GMPPB, GOSR1, GTF2IRD2, HLA-A, HLA-C, HLA-DRB1, HLA-DRB5, HLA-F, HLTF, HMBS, HPR, HSD17B12, HYAL3, INKA1, INO80E, IP6K2, IQCN, KAT8, KLHL26, KNOP1, L1TD1, LOC124902694, LY6G5C, LYSMD1, MADD, MAP2K2, MC4R, MFSD12, MICB, MINK1, MRE11, MST1, MST1R, NCKIPSD, NDUFAF1, NINL, NOB1, NPC1, NPIPB12, NPIPB7, NPIPB9, NSF, NSRP1, NUDCD3, NUPR1, NUSAP1, ONECUT1, PEPD, PGPEP1, PIK3C3, POC5, POLR3H, PPARG, PRDM4, PRMT6, PRRT2, PRSS36, PSMC3, PYGB, RABEP1, RALGPS1, RBM6, RGPD8, RMC1, RMDN1, RNF123, RNF40, RSBN1L, SCG3, SEPTIN12, SF3B3, SH2B1, SKIC2, SLC25A12, SLC35E2B, SLC39A13, SMIM22, SNF8, SNX19, SNX32, SRR, STK24, STK33, STX4, SULT1A1, TBX6, TEKTIP1, TEN1, THBS3, TNFRSF13C, TNFRSF14, TRIM47, TRIM65, TSKU, TSPAN4, TTC12, TTC34, UNC79, VPS11, WBP2NL, WDR6, WHR1, XRCC3, YPEL3, ZNF322, ZSCAN23, ZSCAN26, ZSWIM7

Column: 10238_2025_1985_MOESM1_ESM.xlsx-Table_S25-Unnamed_2
Genes (176): AARS1, ABHD12, ACP2, ACSS1, ADAMTS14, AFF3, AMT, ANKDD1B, ARL14EP, ARL17A, ARL17B, ARL3, AS3MT, ATP5MC1, BAG6, BLTP3A, BPTF, BTBD2, BTN3A2, C1QTNF4, CATSPERZ, CCDC171, CCDC71, CDC26, CDIPT, CDK3, CDK5RAP3, CENPV, CEP192, CERS2, CFAP251, CHRNB1, CHST10, CLEC18A, CNOT6L, COLQ, CORO6, CRIM1, CRIPT, CRLF1, CRTC1, CSH2, CTBP2, CTSF, CTSK, CTSS, CYP2D6, DCAKD, DDX42, DHODH, DPYSL4, DPYSL5, DYNC1I2, EAF1, ECM1, EDEM3, EFCAB5, EFEMP2, EFNA1, ENO3, ENTPD6, EXOSC6, FAM180B, FARP1, FBF1, FEZ2, FREM1, FTSJ3, FZR1, GDPD3, GMPPB, GOSR1, GTF2IRD2, HFE, HLA-A, HLA-C, HLA-DRB1, HLA-DRB5, HLA-F, HLTF, HMBS, HPR, HSD17B12, HYAL3, INKA1, INO80E, IP6K2, IQCN, KAT8, KLHL26, KNOP1, L1TD1, LY6G5C, LYSMD1, MADD, MAP2K2, MC4R, MFSD12, MICB, MINK1, MRE11, MST1, MST1R, NCKIPSD, NDUFAF1, NINL, NOB1, NPC1, NPIPB7, NPIPB9, NSF, NSRP1, NUDCD3, NUPR1, NUSAP1, ONECUT1, PEPD, PGPEP1, PIK3C3, POC5, POLR3H, PPARG, PRDM4, PRMT6, PRRT2, PRSS36, PSMC3, PYGB, RABEP1, RALGPS1, RBM6, RGPD8, RMC1, RMDN1, RNF123, RNF40, RSBN1L, SCG3, SEPTIN12, SF3B3, SH2B1, SKIC2, SLC25A12, SLC35E2B, SLC39A13, SMIM22, SNF8, SNX19, SNX32, SRR, STK24, STK33, STX4, SULT1A1, TBX6, TEKTIP1, TEN1, THBS3, TNFRSF13C, TNFRSF14, TRIM47, TRIM65, TSKU, TSPAN4, TTC12, TTC34, UNC79, VPS11, WBP2NL, WDR6, WHR1, XRCC3, YPEL3, ZNF322, ZSCAN23, ZSWIM7

Column: 10238_2025_1985_MOESM1_ESM.xlsx-Table_S26-Table_S26_The_summary_data_of_SMR_analyses_of_arthritis_and_AFPR_using_GTEx_v8_data_information
Genes (171): AARS1, ABHD12, ACP2, ACSS1, ADAMTS14, AFF3, AMT, ANKDD1B, ARL14EP, ARL17A, ARL17B, ARL3, AS3MT, ATP5MC1, B3GAT3, BAG6, BLTP3A, BPTF, BTN3A2, C1QTNF4, C4A, CATSPERZ, CCDC171, CCDC71, CDC26, CDIPT, CDK3, CDK5RAP3, CENPV, CEP192, CERS2, CFAP251, CHRNB1, CHST10, CLEC18A, CORO6, CRIM1, CRIPT, CRLF1, CRTC1, CSH2, CTBP2, CTSK, CTSS, CYP2D6, DDX42, DHODH, DPYSL4, DPYSL5, DYNC1I2, ECM1, EDEM3, EFCAB5, EFEMP2, EFNA1, ENO3, ENTPD6, EXOSC6, FAM180B, FARP1, FBF1, FEZ2, FTSJ3, FZR1, GALC, GDPD3, GMPPB, GOSR1, GTF2IRD2, HLA-A, HLA-C, HLA-DPA1, HLA-DRB1, HLA-DRB5, HLA-F, HMBS, HPR, HSD17B12, HYAL3, INKA1, INO80E, IP6K2, IQCN, KANSL1, KAT8, KLHL26, KNOP1, L1TD1, LBHD1, LOC124902694, LY6G5C, LYSMD1, MADD, MAP2K2, MC4R, MFSD12, MICB, MINK1, MRE11, MST1, MST1R, NCKIPSD, NDUFAF1, NINL, NOB1, NPC1, NPIPB12, NPIPB7, NPIPB9, NSF, NSRP1, NUPR1, NUSAP1, ONECUT1, PACRG, PEPD, PGPEP1, PIK3C3, POC5, POLR3H, PPARG, PRDM4, PRRT2, PRSS36, PYGB, RABEP1, RALGPS1, RBM6, RGPD8, RMC1, RMDN1, RNF123, RNF5, RPRD2, SCG3, SEPTIN12, SF3B3, SH2B1, SKIC2, SLC25A12, SLC35E2B, SLC39A13, SMIM22, SNF8, SNX19, SNX32, SRR, STK24, STK33, STX4, SULT1A1, TBX6, TEKTIP1, TEN1, THBS3, TNFRSF14, TRIM47, TRIM65, TSKU, TTC12, UNC79, VPS11, WBP2NL, WDR6, WHR1, XRCC3, YPEL3, ZNF322, ZNF589, ZSCAN26, ZSWIM7

Column: 10238_2025_1985_MOESM1_ESM.xlsx-Table_S26-Unnamed_2
Genes (169): AARS1, ABHD12, ACP2, ACSS1, ADAMTS14, AFF3, AMT, ANKDD1B, ARL14EP, ARL17A, ARL17B, ARL3, AS3MT, ATP5MC1, B3GAT3, BAG6, BLTP3A, BPTF, BTN3A2, C1QTNF4, C4A, CATSPERZ, CCDC171, CCDC71, CDC26, CDIPT, CDK3, CDK5RAP3, CENPV, CEP192, CERS2, CFAP251, CHRNB1, CHST10, CLEC18A, CORO6, CRIM1, CRIPT, CRLF1, CRTC1, CSH2, CTBP2, CTSK, CTSS, CYP2D6, DDX42, DHODH, DPYSL4, DPYSL5, DYNC1I2, ECM1, EDEM3, EFCAB5, EFEMP2, EFNA1, ENO3, ENTPD6, EXOSC6, FAM180B, FARP1, FBF1, FEZ2, FTSJ3, FZR1, GALC, GDPD3, GMPPB, GOSR1, GTF2IRD2, HFE, HLA-A, HLA-C, HLA-DPA1, HLA-DRB1, HLA-DRB5, HLA-F, HMBS, HPR, HSD17B12, HYAL3, INKA1, INO80E, IP6K2, IQCN, KANSL1, KAT8, KLHL26, KNOP1, L1TD1, LY6G5C, LYSMD1, MADD, MAP2K2, MC4R, MFSD12, MICB, MINK1, MRE11, MST1, MST1R, MYO18A, NCKIPSD, NDUFAF1, NINL, NOB1, NPC1, NPIPB7, NPIPB9, NSF, NSRP1, NUPR1, NUSAP1, ONECUT1, PACRG, PEPD, PGPEP1, PIK3C3, POC5, POLR3H, PPARG, PRDM4, PRRT2, PRSS36, PYGB, RABEP1, RALGPS1, RBM6, RGPD8, RMC1, RMDN1, RNF123, RNF5, RPRD2, SCG3, SEPTIN12, SF3B3, SH2B1, SKIC2, SLC25A12, SLC35E2B, SLC39A13, SMIM22, SNF8, SNX19, SNX32, SRR, STK24, STK33, STX4, SULT1A1, TBX6, TEKTIP1, TEN1, THBS3, TNFRSF14, TRIM47, TRIM65, TSKU, TTC12, UNC79, VPS11, WBP2NL, WDR6, WHR1, XRCC3, YPEL3, ZNF322, ZNF589, ZSWIM7

Column: 10238_2025_1985_MOESM1_ESM.xlsx-table_S31-Table_S31_Genetic_loci_of_OA_in_muscle_skeletal_obtained_by_FUSION_test
Genes (435): ABCA5, ABCF3, ACP2, ACSM1, ACTR8, ADD3, ADISSP, ADORA2A, AGAP4, AKAP7, AKR1A1, AKTIP, ALMS1, ANAPC1, ANKK1, ANKRD42, AOC1, AOPEP, AP1AR, ARAP2, ARVCF, ASB7, ATAD3A, ATP13A1, ATP6V1D, B3GALT6, B3GAT1, BACE2, BCAS3, BCAT1, BLK, BLTP3B, BRWD1, BTNL9, BUD31, C16orf95, C1orf226, C20orf204, C4A, C8orf76, C9orf78, CABIN1, CABP5, CACHD1, CACYBP, CASS4, CC2D2B, CCDC12, CCDC125, CCDC126, CCDC17, CCDC170, CCDC40, CCDC9B, CCNY, CCS, CCT8, CD300LD, CDC50A, CDIP1, CDK10, CEP170, CFAP410, CHST15, CIAO1, CKAP2, CLDN15, CLIC5, CNOT6, COMMD6, COQ4, COX6B2, CREG1, CREM, CRIP2, CRIPT, CSTA, CTC1, CTNS, CTSF, CTSS, CUL2, CXXC5, CYP2S1, DBN1, DCAF16, DDI2, DDRGK1, DENND4A, DHX32, DHX35, DNAH17, DNAJC10, DPAGT1, DPP3, DSTN, DUSP16, DUT, ECM1, EIF4E3, EIF6, EMC10, ENDOD1, EPDR1, EPHB3, EPHB4, EPM2A, ESS2, EVI2B, EXO5, F5, FADD, FAM117B, FAM167A, FAM234A, FAM53A, FAM89B, FCER1A, FHIP1A, FIS1, FLVCR1, FN3KRP, FNDC10, FNIP1, FXYD7, GALNS, GANAB, GAPT, GDPD3, GIMAP1, GIMAP2, GLCE, GLI1, GLOD4, GM2A, GMPPB, GNAI2, GNG5, GPANK1, GPD2, GPR171, GPR83, GPR84, GPX4, GRAMD1A, GRIK4, GSDMD, H4C8, HAUS4, HDHD2, HDLBP, HERPUD2, HLA-DPB1, HNRNPA1L2, HOOK1, HOXB2, HOXB3, HOXB4, HPN, HRH4, HSPD1, HYAL3, HYCC1, IFFO1, IFT52, IFT88, IGHMBP2, IL17RE, INO80E, INTS10, ISG20L2, ISL2, ITIH4, ITPR1, ITPRIPL1, JAZF1, KBTBD11, KCNAB2, KCNE3, KIAA0753, KIAA0825, KLHL20, KMT5A, KPNA1, KRT72, KRT73, LARS1, LAX1, LINS1, LMAN2, LMF1, LRFN4, LRRN1, LYNX1, LYRM7, LYSMD1, LYSMD4, LZTFL1, MADD, MAFF, MAN2C1, MAP2K1, MAP2K6, MAP3K11, MAP3K7CL, MAPK3, MARVELD1, MAST2, MATN1, MCM5, MED17, MEIKIN, METTL26, MGAT3, MIMS1, MLLT10, MON1B, MROH8, MRPL20, MRPL21, MRPS21, MRS2, MSL2, MST1R, MUSTN1, MYH7B, MYO1F, NAA30, NBEAL2, NCOA3, NEK1, NFATC3, NFE2L1, NOP56, NPIPB2, NR1H3, OR10AD1, OVGP1, P2RX5, PABPC1L, PABPC4, PARVB, PDE6D, PDZK1IP1, PEBP1, PER1, PGAP6, PGM2L1, PIEZO1, PIK3R3, PILRB, PLA2G4C, PLAGL1, PLD3, PLIN2, PNMA8A, PNMA8B, PNP, PPHLN1, PPP2R5C, PPP4R1, PRDM15, PRKRIP1, PRMT6, PRPF6, PRPSAP1, PUSL1, PWWP3A, PXYLP1, RAB3IP, RAB5A, RALGAPA2, RANGAP1, RAPGEF6, RASSF1, RBL2, RBM23, RBM6, RCE1, RDM1, REEP5, RFX5, RGPD8, RHBDL1, RHCE, RIOX2, RMDN3, RNF167, RPAP1, RPF1, RPL13, RPRD2, RSU1, RWDD2B, SACK1D, SAMM50, SCAP, SCAPER, SCN1B, SDCCAG8, SELENOO, SEPTIN4, SERPINH1, SETD2, SGCA, SHPK, SIRPG, SKP1, SLC12A1, SLC12A7, SLC20A2, SLC39A13, SLPI, SMARCD1, SMIM19, SNRPC, SNUPN, SNX18, SNX7, SOAT1, SP140, SPSB1, SQSTM1, SRGAP3, SRP19, SS18L1, SSH1, SSU72, ST3GAL3, ST3GAL4, STAB2, STAG3, STPG4, STX1A, SUMF1, SUPV3L1, SUSD2, TAF1A, TAF9, TAX1BP3, TCAF1, TCEA2, TCEA3, TCP10L, TEAD3, TESK2, TET3, THADA, TIPIN, TJAP1, TMEM126B, TMEM14B, TMEM161A, TMEM167B, TMEM176A, TMEM176B, TMEM50B, TMEM8B, TMIE, TMOD3, TNFRSF18, TNFRSF4, TNIP3, TNNI3K, TOR1B, TOX4, TPGS2, TPM1, TPPP, TRABD, TRAF3IP2, TRAPPC9, TRIM38, TRIM4, TRIM5, TRIT1, TRPC4AP, TRPV5, TSPAN15, TTC4, TUBB2B, TXN, TXNDC17, TYK2, UACA, UBA7, UBALD2, UBE2O, UBOX5, UBR4, UFSP1, UQCC1, UQCR10, UROS, USP8, UTP14C, VAMP2, VCL, VIPR2, VN1R1, VPS33B, WBP4, WDR24, WDR35, WDR36, WDR75, WRAP73, XKR3, XPNPEP1, YPEL3, YWHAB, YWHAH, ZBTB34, ZCCHC4, ZCWPW1, ZDHHC2, ZMAT5, ZNF100, ZNF132, ZNF14, ZNF202, ZNF224, ZNF284, ZNF518B, ZNF525, ZNF605, ZNF71, ZNF74, ZNF763, ZNF793, ZNF80, ZNF84, ZNF891, ZNHIT1, ZSWIM7
